Source: Rummagene, which extracts columns of genes from supplementary tables. Genes are given as human symbols even where the study used another organism, and not in the table's order.

Genes (379): PKN1 ZAP70 PNCK NRBP2 FYN RPS6KA1 FGFR2 PSKH2 HSPB8 CDK16 RAF1 MTOR STK24 IRAK3 JAK3 CDK18 TBK1 ACVR1B ITK ACVR1 GRK2 MAP3K8 NEK9 MYO3B FLT1 IRAK4 BRSK1 ACVR1C MAP2K5 SIK2 DYRK4 MLKL CSK LMTK1 RPS6KA5 PDIK1L RPS6KA2 RIPK4 PTK7 MUSK MAP3K4 CSF1R BMPR1A CLK1 IGF1R FRK NEK10 FASTK PRKDC PKN2 BUB1B MAPK8 DAPK3 MAP3K6 TNK2 CDK2 SRM MYT1 CDK6 TBCK STK38L DYRK1B TTN STK25 PKD1 PRKG2 CDC42BPG TLK1 CLK2 CDK5 PBK SLK ALK CDK9 EGFR SGK3 MST1R ADCK5 MAP2K7 ROR1 RET NEK3 AXL STK33 CDKL2 SCYL1 NTRK3 PAK1 BTK VRK3 GAK MAP3K11 MAST3 TSSK2 CDK15 MINK1 PIM2 STK10 TSSK6 MARK4 COQ8A ULK3 NTRK2 TLK2 STK17B MAP2K2 PRKX NPR2 NEK6 GSK3B DYRK1A TSSK1B NEK7 TP53RK BUB1 MAP4K4 UHMK1 NIM1K HUNK PTK2 TEK BRDT PLK2 BRD4 STKLD1 GRK4 PTK2B ROCK2 MAP3K20 AURKC ULK2 GRK1 ACTR2 SRC MARK2 FGFR4 CDK4 SGK1 GCK NRK IRAK2 ERN1 MARK3 JAK1 STK40 MAP3K13 STK11 MYLK ADCK1 CILK1 BRD2 CHEK1 NEK5 FLT3 AKT2 DAPK1 ROCK1 TESK1 MAST1 CAMKV CDK3 ADCK2 STK3 AKT3 NPR1 CDKL4 NEK1 AAK1 DDR2 MAP3K7 TAF1 PLK4 DYRK3 RIPK1 MYLK2 INSRR ROS1 CDKL3 MOK NEK2 NEK4 MAP2K6 KDR GRK3 STYK1 MATK BCR TSSK3 MAP3K10 PIK3R4 RPS6KC1 MAP3K5 LRRK1 DCLK3 TRRAP HIPK4 MAP2K3 BRAF MAPK9 FES CDK8 SYK DCLK1 TXK TTK PRKAA2 DDR1 RPS6KL1 CHEK2 RPS6KB2 JAK2 NLK PAK2 GRK5 CLK3 BMX LRRK2 MYLK3 PAK5 BRD3 GUCY2D STK26 MAPK10 PLK1 DCLK2 MYO3A TTBK2 MAP2K1 MAP3K21 COQ8B SBK1 KIT LMTK3 BMP2K PLK3 RIOK3 PAK4 EIF2AK4 SNRK CDK12 LIMK2 AKT1 KSR1 OSR1 RIPK2 PIM3 MKNK1 CSNK1G2 PSKH1 SRPK2 SRPK1 STK35 LYN NRBP1 MET RPS6KA6 CASK ROR2 PDK1 SGK2 TAF1L HIPK1 NEK8 LTK HIPK2 SIK3 ATM MAST4 MARK1 MYLK4 STK17A MAP3K1 HIPK3 GSK3A ATR MKNK2 BMPR1B CDK20 EIF2AK2 STK32B NEK11 CDKL5 TYK2 TESK2 MST1 TYRO3 LIMK1 SPEG GRK6 LMTK2 LATS1 PINK1 GUCY2F AMHR2 FGFR3 MOS WHR1 CDK11A PRKACG MAK TSSK4 MAP2K4 BCKDK PKD2 CDK7 STK32A STK32C DAPK2 SRPK3 RPS6KA4 MAP4K5 EIF2AK3 PIM1 MAPKAPK2 BMPR2 PTK6 FGFR1 SCYL3 DYRK2 CDKL1 MAPKAPK3 IRAK1 ARAF ILK CDK10 CDK17 LATS2 VRK1 BRSK2 FGR PRKG1 CIT CLK4 PKN3 VRK2 TIE1 RPS6KA3 MAP3K3 TEC MAP3K9 MERTK PRKAA1 MASTL MAPKAPK5 CSNK1A1 EIF2AK1 FER NTRK1 ULK4 BLK GUCY2C AURKB PDK2 PAK6 MAP4K1 LCK TNK1 HCK CDK14 TAOK2 RIOK1 SCYL2 FLT4 MAP3K2 RYK INSR RIOK2 ULK1 TTBK1 KSR2 CDC7 SMG1 PASK PAK3 MAST2 RIPK3 TNIK TEX14 MELK
Column: pone.0003599.s001.xls-PK_ESTs-PK-specific_ESTs_in_GenBank_originating_from_different_human_organs
Caption: Distribution of PK-specific ESTs in 20 normal human organs and tissues is presented in **Table S1**  PK-specific ESTs in GenBank originating from different human organs. Differentially expressed PK genes. Evolutionarily conserved motifs over-represented in promoter regions and 5′UTRs of high expression PK genes.(0.23 MB XLS)  Click here for additional data file

Genes (22): DCLK2 PAK5 CDK17 CDK5 DCLK1 BRSK2 MAP3K13 MAST3 LMTK1 CAMKV FGFR3 MAST1 STK32A RPS6KA1 PNCK STYK1 CDK14 SRPK2 STK32C NIM1K NTRK2 ACVR1B
Column: pone.0003599.s001.xls-Tissue-specific_PKs-PK_genes_predominantly_expressed_in_brain_and_nervous_tissue

Genes (19): BUB1 TSSK2 PBK BRDT TSSK4 NEK10 TXK TEX14 ULK4 AURKC AMHR2 FLT1 TSSK6 HIPK4 MYLK2 SRPK3 TSSK1B CDK15 PLK4
Column: pone.0003599.s001.xls-Tissue-specific_PKs-PK_genes_predominantly_expressed_in_testis

Genes (53): LCK PAK2 PKN2 PKN1 GAK LIMK2 CSNK1A1 HIPK1 GSK3A COQ8A CLK3 SGK1 PINK1 ARAF RIOK3 SMG1 AKT2 EIF2AK1 TBCK CSF1R PRKDC NEK4 ILK BRD2 RAF1 DYRK1A TIE1 BCKDK VRK3 SCYL1 CILK1 SRPK1 AKT1 BMPR2 STK25 FGFR1 PIM2 MARK3 ROCK1 EGFR TYK2 FASTK NEK9 MAPKAPK2 HSPB8 MYLK CDK4 BUB1 CLK1 PIM3 STK26 NRBP1 STK40
Column: pone.0003599.s001.xls-High_Low_expression_PKs-High_expression_PK_genes

Genes (52): PRKG2 SRPK3 ERN1 JAK3 LTK GRK4 CDKL4 MAP3K8 ROS1 AURKC NEK5 FRK MYO3A SBK1 CDK15 NEK8 TSSK4 FER TEC COQ8B MST1R PAK3 KSR2 NTRK1 IRAK3 MYLK2 GUCY2F AMHR2 PKN3 TSSK3 NEK10 MAP3K10 TXK CDK3 GUCY2C PRKG1 CDKL3 RPS6KA6 AURKB MYLK3 MAP3K7 MAP4K1 MAPKAPK5 MYO3B HUNK SRM CDK6 CDC42BPG MAP3K21 FLT3 MAP3K2 MOS
Column: pone.0003599.s001.xls-High_Low_expression_PKs-Low_expression_PK_genes

Genes (36): MAP2K2 STK38L CDK10 PIM1 RYK DAPK3 MAP2K1 CDK9 MINK1 MAPKAPK3 INSR BCR PKD2 OSR1 IRAK1 STK10 PTK7 STK24 MAP2K3 CDK2 GRK5 STK3 RPS6KA2 STK11 MAST2 SLK LATS2 CLK2 RPS6KB2 MKNK1 CDK11A FES CSK TLK1 MKNK2 NEK7
Column: pone.0003599.s001.xls-Ubiquitous_PKs-Ubiquitously_expressed_PK_genes

Paper: PMC2572838
